Source: Rummagene, which extracts columns of genes from supplementary tables. Genes are given as human symbols even where the study used another organism, and not in the table's order.

Genes (43): MET, SRF, RAC3, GADD45G, RAC2, TGFB1, FLNA, ANGPT1, PRKCA, ERBB3, DUSP4, GADD45B, TGFBR2, RASGRF1, CACNB3, RPS6KA6, PTPRR, TGFBR1, KIT, NGFR, STMN1, JUN, MAPK8IP2, MAP2K3, NFATC1, IGF2, BDNF, EFNA4, DUSP6, HSPA1A, IL1RAP, IGF1, PGF, INSR, RASGRP1, PDGFB, ECSIT, CACNA1B, PDGFRA, DUSP1, MAPK13, HSPA2, FAS
Column: IID3-11-e851-s001.txt--symbol
Caption: KEGG pathway enrichment analysis was performed on DEGs screened from the TC expression microarray GSE9700**1**  Supplementary Table 1  Click here for additional data file

Paper: PMC10336654
